Paper: PMC7798029
Source: Rummagene, which extracts columns of genes from supplementary tables. Genes are given as human symbols even where the study used another organism, and not in the table's order.

Column: ol-21-02-12410.nxml--TLR
Caption: of inhibitory mediators (72,73). Related studies and potential TLR signaling pathways are summarized in **Table II**  Antitumor effects of MDSCs induced by TLR signaling in cancerTLR3TLR7TLR7/8TLR8TLR9TLR4TLR1/2TLR2
Genes (6): TLR2, TLR3, TLR4, TLR7, TLR8, TLR9
